Source: Rummagene, which extracts columns of genes from supplementary tables. Genes are given as human symbols even where the study used another organism, and not in the table's order.

Genes (518): ABCA6 ABCA8 ABCD2 ACKR1 ADAM12 ADGRE1 ADGRE3 ADGRG3 ADH1B AIM2 ALOX5AP AMPD1 ANGPTL7 ANKRD1 APBB1IP APOBEC3A APOBEC3G APOBEC3H APOC1 APOE AQP9 ARHGAP30 ARHGAP9 AVPR1A BACH2 BCAT1 BCL2A1 BLK BNC2 BTK BTLA C1QA C1QB C1QC C3 C3AR1 C5AR1 C5orf46 C5orf58 C7 CADM3 CALB2 CALCA CALHM6 CAMP CASS4 CCDC80 CCL13 CCL17 CCL18 CCL19 CCL21 CCL25 CCL3 CCL3L1 CCL4 CCL4L2 CCL5 CCL7 CCL8 CCN5 CCR1 CCR2 CCR4 CCR5 CCR7 CCR8 CD14 CD163 CD180 CD1B CD2 CD209 CD22 CD226 CD27 CD274 CD28 CD300A CD300E CD300LF CD33 CD36 CD37 CD3D CD3E CD3G CD4 CD48 CD52 CD53 CD69 CD7 CD70 CD74 CD79A CD79B CD80 CD84 CD86 CD8A CD96 CEACAM4 CEBPE CFH CHGB CHI3L2 CHIT1 CHST11 CIBAR2 CIITA CILP CLC CLCA2 CLEC10A CLEC12A CLEC17A CLEC4A CLEC4D CLEC4E CLEC4G CLEC5A CLEC7A CLIP4 CMA1 CMKLR1 CNGA3 CNTN1 COLEC12 CP CPA3 CR1 CR2 CRTAM CSF1R CSF2RB CSF3R CST6 CTSG CTSW CXCL10 CXCL11 CXCL13 CXCL5 CXCL8 CXCL9 CXCR1 CXCR2 CXCR6 CYBB CYP1B1 CYP7B1 CYRIA CYSLTR2 CYTH4 DCLK1 DCSTAMP DNAJC5B DOCK10 DOCK2 DOK2 DPEP2 DPYD DRD5 DRGX EOMES EPHB6 EPYC ERMN ERVFRD-1 EVI2A EVI2B F13A1 FABP4 FAM20A FAP FASLG FCAR FCER1G FCER2 FCGR1A FCGR2A FCGR2B FCGR3A FCGR3B FCN1 FCRL1 FCRL2 FCRL3 FCRL5 FCRL6 FCRLA FDCSP FGF7 FGR FMO1 FMO2 FNDC1 FOLR2 FPR1 FPR2 FPR3 FYB1 GABRA4 GALNT15 GAPT GAS1 GBP1 GBP4 GBP5 GCG GDF6 GFPT2 GIMAP5 GLT1D1 GNLY GPNMB GPR141 GPR171 GPR174 GPR183 GPR25 GPR65 GPR84 GREM1 GZMA GZMH GZMK GZMM H3C12 HAMP HAPLN3 HAS1 HAVCR2 HCAR2 HCAR3 HCK HCLS1 HCST HK3 HLA-DMA HLA-DMB HLA-DOA HLA-DPA1 HLA-DPB1 HLA-DQA1 HLA-DQA2 HLA-DQB1 HLA-DQB2 HLA-DRA HLA-DRB1 HLA-DRB5 HRH2 HSD11B1 HSD3B2 HTRA4 ICOS IDO1 IFNG IGF1 IGFL1 IGLL1 IGLL5 IGSF6 IKZF1 IL10 IL10RA IL12RB1 IL16 IL18RAP IL21R IL22RA2 IL2RA IL2RB IL4I1 IL6 IL7R IRAG2 IRF4 ITGAL ITGAM ITGAX ITGB2 ITK JAKMIP1 JCHAIN KCNA3 KCND2 KCNJ15 KCNJ5 KCNK13 KIR2DL4 KLHDC7B KLHL6 KLK5 KLRD1 KMO KRT14 KRT16 KRT40 KRT5 KRT6A LAG3 LAIR1 LAPTM5 LAX1 LCP1 LCP2 LEP LGALS12 LILRA1 LILRA2 LILRA4 LILRA5 LILRA6 LILRB1 LILRB2 LILRB3 LILRB4 LILRB5 LRRC25 LRRK2 LSP1 LST1 LY9 LY96 LYVE1 M1AP MAFB MAL MAP4K1 MARCO MCEMP1 MEDAG MEFV MEOX2 MFAP5 MILR1 MIXL1 MMP1 MMP12 MMP13 MMP25 MMP9 MMRN1 MNDA MPEG1 MRC1 MS4A1 MS4A4A MS4A6A MS4A7 MSR1 MYBPC3 MYO1G MZB1 NCF1 NCF2 NCKAP1L NCR3 NIBAN3 NKG7 NMUR2 NRK NUGGC OBP2B OGN OLR1 OR2I1 OSM OTOP2 P2RX7 P2RY10 P2RY12 P2RY13 PAEP PCSK2 PDCD1 PDCD1LG2 PI16 PIK3CG PIK3R5 PILRA PLA2G2D PLAAT4 PLEK PLIN4 PLXNC1 PNOC POSTN POU2AF1 PPP1R16B PRAM1 PRF1 PRG4 PRKCB PROK2 PRRX1 PRSS56 PTAFR PTGDS PTGIS PTGS2 PTPRC PYHIN1 RASGRP1 RASGRP4 RERGL RETN RGS1 RGS18 RHEX RHOH RSPO1 RSPO2 S100A12 S100A8 SAA1 SAA2 SAA2-SAA4 SAMD9L SAMSN1 SASH3 SCEL SCIMP SEC14L4 SELL SEMA3D SERPINB2 SERPINB7 SFMBT2 SFRP1 SFRP2 SH2D1A SIGLEC1 SIGLEC10 SIGLEC14 SIGLEC5 SIGLEC7 SIGLEC8 SIGLEC9 SIRPB1 SIRPB2 SIRPG SLA SLA2 SLAMF1 SLAMF7 SLAMF8 SLAMF9 SLC11A1 SLC1A3 SLC2A5 SLC34A2 SLC37A2 SLFN12L SP140 SPI1 SPP1 SPRR2D SRGN ST6GALNAC5 STAP1 STEAP4 STX11 SUCNR1 TAGAP TASL TBC1D10C TBX21 TCL1A TENM3 TESPA1 TFEC THEMIS TIFAB TIGIT TLL1 TLR1 TLR10 TLR6 TLR7 TLR8 TM6SF1 TMEM156 TMEM273 TNFAIP6 TNFRSF13B TNFRSF17 TNFRSF9 TNFSF13B TNFSF14 TNFSF8 TPSAB1 TPSD1 TRAF3IP3 TRARG1 TRAT1 TREM1 TREM2 TRPV6 TYMP TYROBP UBASH3A UBD VGLL3 VNN2 VPREB3 VSIG4 VSTM1 WAS WDFY4 XCL2 XIRP1 ZBED2 ZEB2 ZNF683 ZNF831
Column: 41598_2021_94541_MOESM6_ESM.xlsx-Sheet1-gene; 41598_2021_94541_MOESM6_ESM.xlsx-Sheet2-ID
Caption: 6 downregulated DEGs based on the immune scores (|log2fold-change| > 1.5, FDR < 0.05, **S4**)  Supplementary Information S4

Genes (688): ABCA6 ABCA8 ABCA9 ABCC9 ABCD2 ABI3BP ACKR1 ADAM12 ADAM23 ADAMTS12 ADAMTS16 ADAMTS2 ADAMTS3 ADAMTSL3 ADCYAP1 ADGRE3 ADGRG3 ADH1B ADIPOQ AEBP1 AGTR1 AKAP12 AKT3 ALOX5AP ALPK2 AMOTL1 AMPH ANGPTL1 ANGPTL2 ANGPTL7 ANK2 ANKRD1 ANOS1 ANTXR1 AOC3 APCDD1L APOBEC3A APOC1 APOE AQP9 ARHGAP20 ARSI ASB5 ASPN ATP1A2 AVPR1A BAALC BACH2 BASP1 BCAT1 BCHE BCL2A1 BEND6 BGN BHLHE22 BHMT2 BICC1 BNC2 BOC BTK C14orf132 C1QB C1QC C1QTNF7 C1R C1S C1orf162 C3 C3AR1 C3orf80 C5AR1 C5orf46 C5orf58 C6orf15 C7 C8orf88 CACNA2D1 CADM3 CALB2 CALD1 CALHM5 CAMP CASQ2 CASS4 CCBE1 CCDC8 CCDC80 CCDC88A CCL13 CCL18 CCL19 CCL2 CCL21 CCL3 CCL4 CCL7 CCL8 CCN4 CCN5 CCR1 CCR2 CCR8 CD163 CD226 CD300E CD33 CD36 CD37 CD53 CD84 CD86 CDH11 CDH19 CDH2 CDK14 CDO1 CERCAM CFH CHGB CHI3L2 CHIT1 CHRDL1 CHRDL2 CHRM2 CHRNA3 CHST11 CILP CLDN11 CLEC12A CLEC17A CLEC4D CLEC4E CLEC4G CLEC5A CLEC7A CLIP4 CLMP CMA1 CMKLR1 CMKLR2 CNGA3 CNN1 CNTN1 CNTN4 COL10A1 COL11A1 COL12A1 COL14A1 COL15A1 COL1A1 COL1A2 COL22A1 COL24A1 COL3A1 COL5A1 COL5A2 COL6A2 COL6A3 COL8A1 COL8A2 COLEC12 COMP CORIN CPXM2 CPZ CR1 CRISPLD1 CRISPLD2 CRTAC1 CRTAM CSDC2 CSF1R CSF2RB CSF3R CSMD2 CST5 CST6 CTHRC1 CTSG CTSK CXCL10 CXCL13 CXCL5 CXCL8 CXCL9 CXCR1 CYBB CYP1B1 CYP27C1 CYP7B1 CYRIA CYS1 CYTH4 CYTL1 DCLK1 DCN DCSTAMP DDR2 DES DGKB DIRAS1 DKK2 DNAAF9 DNAJC5B DOCK10 DOCK2 DOK5 DPEP2 DPT DPY19L2 DPYD DPYSL3 DPYSL4 DSE DSEL EBF2 EBF3 ECM2 ECRG4 EFEMP1 EGR2 ELOVL2 EMILIN1 EPHA3 EPHA7 EPYC ERMN ERVFRD-1 EVC EVC2 EVI2A F13A1 FABP4 FAM110B FAM180A FAM20A FAP FBLN1 FBLN2 FBN1 FCAR FCER1G FCER2 FCGR1A FCGR2A FCGR2B FCGR3A FCGR3B FCN1 FCRL1 FCRL3 FCRL6 FDCSP FERMT2 FGF1 FGF10 FGF7 FGR FIBIN FLRT2 FMO1 FMO2 FN1 FNDC1 FOLR2 FPR1 FPR2 FPR3 FRMD6 FST FXYD6 FYB1 GALNT15 GAP43 GAPT GAS1 GAS7 GASK1A GBP5 GDF6 GFPT2 GGT5 GIMAP5 GLI3 GLT1D1 GLT8D2 GNAO1 GNB4 GPC6 GPIHBP1 GPM6A GPNMB GPR141 GPR174 GPR176 GPR18 GPR68 GPR82 GPR84 GREM1 GSDMC GSDME GUCY1A1 GZMK H2AC13 H2AC4 H2BC14 H2BC18 H2BC7 H3C12 H3C4 H4C8 HAMP HAND1 HAND2 HAS1 HAVCR2 HCAR2 HCAR3 HCK HK3 HLA-DOA HLA-DQA1 HLA-DQA2 HLA-DQB2 HMCN1 HOPX HRH2 HS3ST2 HS3ST3A1 HSD11B1 HSPB7 HSPB8 HTR2B HTRA3 HTRA4 IBSP IDO1 IGF1 IGFBP5 IGFBP6 IGFL3 IGLON5 IGSF21 IGSF6 IL10 IL1R1 INA INHBA INSYN2A ISLR ISM1 ITGA11 ITGAM ITGAX ITGB2 ITGBL1 JCAD JPH2 KCND2 KCNE4 KCNJ15 KCNJ5 KCNMB1 KIF1A KLHL38 KLHL4 KLK5 KLRD1 KMO KRT14 KRT16 KRT5 KRT6A LAIR1 LAMP5 LAPTM5 LCP2 LEP LGALS12 LILRA2 LILRA4 LILRA6 LILRB1 LILRB2 LILRB4 LMOD1 LOX LRCH2 LRRC15 LRRC25 LRRK2 LRRN3 LRRTM2 LSAMP LTBP2 LUM LY96 LYVE1 MAB21L2 MAF MAFB MAMDC2 MAP1A MARCO MASP1 MATK MATN3 MCEMP1 MDGA1 MEDAG MEFV MEIS1 MEOX2 METTL24 MFAP4 MFAP5 MGP MITF MMP1 MMP11 MMP12 MMP13 MMP16 MMP19 MMP2 MMP9 MMRN1 MNDA MORN5 MOXD1 MPDZ MRAS MRC1 MRC2 MRGPRF MRO MS4A14 MS4A4A MS4A4E MS4A7 MSR1 MSRB3 MXRA5 MYH11 MYO5A MYOC NALCN NAP1L3 NAV3 NCAM2 NCCRP1 NCF1 NCF2 NCKAP1L NECAB1 NEFH NEXN NGFR NHSL2 NIBAN1 NIBAN3 NKX3-2 NLGN4X NLGN4Y NNAT NNMT NOX4 NPR3 NPTX1 NR3C1 NRK NRP2 NSG2 NTM NUDT10 NUDT11 OBP2B OGN OLFML2B OLR1 OMD OMG OSCAR OSM OSMR P2RX7 P2RY12 P2RY13 P4HA3 PABPC4L PABPC5 PAEP PAPPA PCDH7 PCDHGA12 PCSK2 PDCD1LG2 PDE1A PDE1B PDGFC PDGFRL PDLIM3 PDPN PDZRN4 PEG3 PENK PHLDB2 PI15 PI16 PIEZO2 PIK3R5 PILRA PLA2G2D PLA2G5 PLEK PLIN4 PLN PLP1 PLPP4 PLXDC2 PLXNA4 PLXNC1 PNMA8A PNMA8B PODN POSTN PPP1R3C PRDM6 PRELP PRG4 PRICKLE1 PRIMA1 PRND PROK2 PRR16 PRRX1 PRSS56 PTCRA PTGER3 PTGFR PTGIS PTPRC PTPRN QKI RAB31 RBMS3 RELN RERGL RETN RFX8 RGMA RGS4 RNF150 RNF180 RSPO1 RSPO2 RUNX1T1 S100A12 S100A8 SAMSN1 SBSN SCARF2 SCEL SCIMP SCN2B SCN7A SCN9A SCRG1 SDK1 SELE SELL SELP SEMA3D SERPINB2 SERPINE1 SERPINF1 SERPING1 SFMBT2 SFRP1 SFRP2 SFRP4 SFTPB SFTPD SGCD SGIP1 SHISAL1 SIGLEC1 SIGLEC14 SIGLEC5 SIGLEC7 SIGLEC9 SIRPB1 SIRPB2 SLA SLAMF8 SLAMF9 SLC11A1 SLC1A3 SLFN12L SLIT2 SLIT3 SORCS1 SORCS2 SOX11 SPARC SPI1 SPIN2A SPINK6 SPOCK1 SPP1 SRGN SSC5D ST6GALNAC5 STAC STEAP4 STMN2 STON1 STX11 SUCNR1 SULF1 SUSD5 SYNC SYNDIG1 SYNPO2 TACR1 TAFA1 TAGLN TAGLN3 TBX1 TCEAL2 TENM3 TENM4 TFEC TGFB3 THBS2 THBS4 THRSP THSD7A TIMP2 TIMP3 TLL1 TLR1 TLR2 TLR7 TLR8 TM6SF1 TMEM130 TMEM200B TMEM255A TMEM52B TMEM59L TNC TNFAIP6 TNFSF13B TNFSF14 TNFSF4 TNS1 TNXB TRARG1 TREM1 TREM2 TRPS1 TSHZ2 TSPYL5 TUB TWIST1 TWIST2 TYROBP UCHL1 VCAM1 VCAN VGLL3 VSIG4 XIRP1 YPEL4 ZBED2 ZBTB16 ZBTB20 ZEB1 ZEB2 ZFHX4 ZFPM2 ZNF454 ZNF469 ZNF521 ZNF683 ZNF835
Column: 41598_2021_94541_MOESM7_ESM.xlsx-Sheet1-gene; 41598_2021_94541_MOESM7_ESM.xlsx-Sheet2-ID
Caption: downregulated DEGs were screened based on stromal scores (|log2fold-change| > 1.5, FDR < 0.05, **S5**)  Supplementary Information S5

Paper: PMC8298640
